Paper: PMC10996727
Source: Rummagene, which extracts columns of genes from supplementary tables. Genes are given as human symbols even where the study used another organism, and not in the table's order.

Column: media-8.tsv--GeneName
Genes (656): AARS1, AASS, ABCB10, ABCE1, ABHD12, ACAD11, ACAN, ACAP2, ACTR3, ADAM32, ADCY1, ADD2, ADGRA3, ADGRB1, ADNP2, AFP, AGAP1, AGBL5, AK5, AKAP9, AKR7A2, AKT2, ALDH1B1, ALDH2, ALDH3A1, AMN1, ANKRD65, ANO1, ANO9, ANTKMT, ANXA8, APBB1IP, AQP9, ARFGEF3, ARHGAP39, ARHGEF10, ARID4B, ARL8B, ARMC10, ARMH3, ARRDC1, ARSL, ASAP2, ASTN1, ATF6, ATG4C, ATP11A, B3GALNT2, BBX, BCAS2, BCL2L13, BCL7A, BEST4, BMPER, BRCA1, BRCC3, BRPF1, BRPF3, BRSK2, BTAF1, C11orf87, C15orf40, C17orf67, C6orf120, C8orf34, C8orf76, CACNB4, CADPS, CAMK2N2, CANT1, CAPZA2, CARNMT1, CASP4, CASS4, CAT, CBR3, CBR4, CCDC144A, CCDC81, CCNP, CCT6A, CD4, CD44, CDH13, CDH15, CDK7, CEP20, CERK, CHLSN, CLCNKA, CLDN6, CLGN, CLINT1, CLN3, CMTR1, CNTNAP2, COL4A1, COL6A1, COP1, COPS3, COX7A2L, COXFA4L3, CRIP1, CTNS, CTSD, CUL3, CUL4A, CYS1, CYYR1, DAGLA, DBNDD1, DBR1, DCAF1, DCAF10, DCAKD, DCC, DCTN4, DDX19A, DDX19B, DHX38, DIAPH2, DMKN, DNA2, DNAAF8, DNAJC9, DNASE1, DOC2A, DOK7, DRAM1, DRC11, DRG1, DTNBP1, DUSP15, DUSP3, DZIP1L, ECHDC1, EEF2, EHD2, EHD3, EHMT1, EID1, EIF3CL, ELAPOR1, ELK3, EMCN, EMID1, EML6, ENDOV, EPHX1, EPS8, ERC1, ETFA, ETFRF1, ETV2, EXOSC3, F7, FABP5, FAM117A, FAM149A, FAM156A, FAM177A1, FAM193B, FAM43A, FAM76A, FAR1, FAT2, FAT4, FBXL19, FBXO34, FBXW5, FGF18, FGFR3, FH, FHIT, FLCN, FMO5, FOXJ3, FRAT2, FTO, FXYD1, FXYD5, FYTTD1, GABBR2, GALNS, GALNT17, GALNT2, GALNT8, GAS2, GCHFR, GCKR, GID8, GIMAP2, GIPC3, GLIS2, GMCL1, GNA14, GNAO1, GNB4, GNB5, GOLGA8A, GOLGB1, GON4L, GPALPP1, GPANK1, GPC3, GPN1, GPRC5A, GPRC5C, GRID1, GRK4, GRM4, GTF2H5, GTPBP4, GUCY1A1, H2AZ2, HAGHL, HAPLN3, HASPIN, HCN2, HDAC1, HERPUD2, HLA-DRA, HLA-DRB1, HMCN1, HMGCL, HMGN1, HMGXB4, HNRNPA3, HOXA13, HOXD11, HOXD3, HOXD9, HSBP1L1, HSDL1, IARS2, IDNK, IFT20, IL20RA, IL27RA, IL4R, IMPA2, INSYN1, IPMK, IQCC, IQSEC3, IRF2BP2, JPT2, KALRN, KANK4, KCNJ12, KCNJ6, KCNMB2, KCNN3, KCNQ5, KIAA0040, KIAA1191, KIAA1958, KIF26A, KIF26B, KIF3B, KISS1R, KIZ, KLHDC2, KLHL17, KLHL27, KLHL30, KNDC1, KRT17, LAMA2, LAMA5, LDLRAD4, LEO1, LGALS4, LIME1, LINS1, LIPA, LIPG, LIPT1, LMTK2, LNPEP, LRBA, LRCH3, LRRK1, LTBR, LUC7L, LY6E, LYPLAL1, MACF1, MAF1, MAFK, MALL, MANEAL, MAOA, MAPK13, MAPT, MARCKSL1, MARCO, MARK3, MAT2B, MATN2, MCEE, MED13, MED22, MEF2A, MEGF6, MEIS3, METRN, MGST1, MIER2, MIIP, MINDY4, MKLN1, MLC1, MLF1, MMP24OS, MON2, MPG, MPLKIP, MPP3, MRFAP1, MRPS16, MRPS26, MRPS6, MSL2, MSRB3, MTG2, MUTYH, MXRA8, MYL5, MYL6B, MYO1F, MYO9A, NACAD, NACC2, NARF, NBPF20, NCALD, NCBP1, NCKAP5, NCOA3, NCSTN, NDOR1, NDUFA12, NDUFB3, NFATC1, NFATC2, NIM1K, NKD2, NOX4, NOXA1, NPDC1, NPIPA3, NPIPB13, NRIP3, NSMAF, NUDCD1, NUDT14, NUP54, OCIAD2, OPTN, P4HA1, P4HB, PABIR2, PACRG, PACRGL, PALM, PALM3, PAN3, PARD3, PAXBP1, PCCA, PCID2, PCM1, PCSK2, PDGFB, PEAK1, PEAK3, PER2, PGAM5, PGAP3, PGP, PHACTR4, PHKG1, PI4K2B, PID1, PIEZO2, PIP5K1C, PJA2, PKMYT1, PKNOX2, PLAGL1, PLD1, PLD3, PLEK2, PLEKHA7, PLEKHO2, PLPBP, PLPP2, PLPPR3, PLXDC1, PNPLA6, POLR1D, POM121, PPARGC1B, PPM1L, PPP2R3C, PPP2R5C, PPP6R2, PRDX6, PRIM2, PRKCSH, PRMT9, PRP4K, PRR13, PRXL2B, PSG2, PSMG4, PSPH, PSPN, PTAR1, PTDSS2, PTK6, PTPN11, PTPN23, PTPRE, PTPRK, PUM1, PURB, PUS7, PUSL1, PXDN, PYCARD, PYCR3, RAB11FIP1, RAB32, RAB3B, RAB3GAP2, RAB6B, RAD51B, RAD54B, RALGDS, RASSF2, RASSF7, RBFOX3, RBM15B, RBM25, RBP1, RBPMS, RBSN, RCBTB1, RDH16, REXO5, RGPD1, RGS12, RGS9BP, RHBDF1, RHBDL3, RHPN1, RIMS1, RIMS4, RIPK1, RITA1, RND2, ROBO2, RPH3AL, RPS19, RSPO1, RUBCN, RUNDC3B, S100A10, S100A13, S100P, SACM1L, SAMD11, SAMD5, SBDS, SBF1, SCAMP1, SCARB1, SCLY, SCNN1D, SCUBE2, SCX, SDF4, SDHAF3, SDK2, SECISBP2L, SELENOW, SHC2, SHPK, SIX1, SKA3, SLC12A9, SLC14A1, SLC25A30, SLC25A41, SLC26A11, SLC27A5, SLC29A4, SLC35D2, SLC49A3, SLC4A1AP, SLC5A3, SLC60A1, SLC6A4, SLC9A6, SLITRK4, SLK, SMARCAD1, SMARCC2, SMIM10L2B, SMOC2, SMTN, SMYD3, SNRPC, SNRPE, SNTG2, SNX29, SNX6, SOAT2, SORL1, SOS1, SP2, SP3, SPAST, SPATA2, SPATC1L, SPIRE2, SPON2, SPTAN1, SPTBN1, SRSF6, ST6GALNAC4, STARD3NL, STAT5B, STK16, STK32C, STMN1, STMN3, STOM, SULT1A1, SUMF2, SUMO3, SUN1, SUPT7L, SWAP70, SYNGR2, SYNPO2, SYS1, SYT5, TAF11L2, TAF12, TAF4, TAMM41, TANGO2, TAOK2, TASP1, TBC1D9, TECPR2, TENM3, TENT5B, TGFBR3, THRAP3, THSD1, TLCD3B, TMEM120B, TMEM121, TMEM175, TMEM184A, TMEM191C, TMEM219, TMEM37, TMEM39B, TMTC1, TNFRSF14, TNFSF18, TOLLIP, TOM1L1, TPCN2, TPD52L2, TPRG1, TRAF3, TRAK1, TRAP1, TRAPPC6B, TRIM47, TRIM52, TRIP10, TRIP11, TRIP12, TRIP13, TRMT10B, TRMT44, TRNAU1AP, TRPV1, TSKU, TSNARE1, TSPAN8, TSTD1, TTC34, TTC7B, TTC8, TTL, TUSC3, TXNRD1, UBE2R2, UBE2Z, UBE3A, UBE3C, UBE4B, UBP1, UBR1, UGP2, USF2, VAV2, VPS13B, VTI1A, WBP2NL, WDR43, WDR59, WDR97, WEE1, WFDC1, WNK4, WNT11, WTIP, XPC, XRCC5, YPEL4, ZBED3, ZBTB26, ZC2HC1A, ZEB1, ZEB2, ZFAND1, ZNF180, ZNF182, ZNF233, ZNF236, ZNF277, ZNF283, ZNF319, ZNF385D, ZNF444, ZNF488, ZNF536, ZNF599, ZNF609, ZNF624, ZNF630, ZNF701, ZNF713, ZNF770, ZNF853, ZP3, ZSCAN5A

Column: media-8.tsv--GeneSymbol
Genes (657): AARS1, AASS, ABCB10, ABCE1, ABHD12, ACAD11, ACAN, ACAP2, ACTR3, ADAM32, ADCY1, ADD2, ADGRA3, ADGRB1, ADNP2, AFP, AGAP1, AGBL5, AK5, AKAP9, AKR7A2, AKT2, ALDH1B1, ALDH2, ALDH3A1, AMN1, ANKRD65, ANO1, ANO9, ANTKMT, ANXA8, APBB1IP, AQP9, ARFGEF3, ARHGAP39, ARHGEF10, ARID4B, ARL8B, ARMC10, ARMH3, ARRDC1, ARSL, ASAP2, ASTN1, ATF6, ATG4C, ATP11A, B3GALNT2, BBX, BCAS2, BCL2L13, BCL7A, BEST4, BMPER, BRCA1, BRCC3, BRPF1, BRPF3, BRSK2, BTAF1, C11orf87, C15orf40, C17orf67, C6orf120, C8orf34, C8orf76, CACNB4, CADPS, CAMK2N2, CANT1, CAPZA2, CARNMT1, CASP4, CASS4, CAT, CBR3, CBR4, CCDC144A, CCDC81, CCNP, CCT6A, CD4, CD44, CDH13, CDH15, CDK7, CEP20, CERK, CHLSN, CLCNKA, CLDN6, CLGN, CLINT1, CLN3, CMTR1, CNTNAP2, COL4A1, COL6A1, COP1, COPS3, COX7A2L, COXFA4L3, CRIP1, CTNS, CTSD, CUL3, CUL4A, CYS1, CYYR1, DAGLA, DBNDD1, DBR1, DCAF1, DCAF10, DCAKD, DCC, DCTN4, DDX19A, DDX19B, DHX38, DIAPH2, DMKN, DNA2, DNAAF8, DNAJC9, DNASE1, DOC2A, DOK7, DRAM1, DRC11, DRG1, DTNBP1, DUSP15, DUSP3, DZIP1L, ECHDC1, EEF2, EHD2, EHD3, EHMT1, EID1, EIF3CL, ELAPOR1, ELK3, EMCN, EMID1, EML6, ENDOV, EPHX1, EPS8, ERC1, ETFA, ETFRF1, ETV2, EXOSC3, F7, FABP5, FAM117A, FAM149A, FAM156A, FAM177A1, FAM193B, FAM43A, FAM76A, FAR1, FAT2, FAT4, FBXL19, FBXO34, FBXW5, FGF18, FGFR3, FH, FHIT, FLCN, FMO5, FOXJ3, FRAT2, FTO, FXYD1, FXYD5, FYTTD1, GABBR2, GALNS, GALNT17, GALNT2, GALNT8, GAS2, GCHFR, GCKR, GID8, GIMAP2, GIPC3, GLIS2, GMCL1, GNA14, GNAO1, GNB4, GNB5, GOLGA8A, GOLGB1, GON4L, GPALPP1, GPANK1, GPC3, GPN1, GPRC5A, GPRC5C, GRID1, GRK4, GRM4, GTF2H5, GTPBP4, GUCY1A1, H2AZ2, HAGHL, HAPLN3, HASPIN, HCN2, HDAC1, HERPUD2, HLA-DRA, HLA-DRB1, HMCN1, HMGCL, HMGN1, HMGXB4, HNRNPA3, HOXA13, HOXD11, HOXD3, HOXD9, HSBP1L1, HSDL1, IARS2, IDNK, IFT20, IL20RA, IL27RA, IL4R, IMPA2, INSYN1, IPMK, IQCC, IQSEC3, IRF2BP2, JPT2, KALRN, KANK4, KCNJ12, KCNJ6, KCNMB2, KCNN3, KCNQ5, KIAA0040, KIAA1191, KIAA1958, KIF26A, KIF26B, KIF3B, KISS1R, KIZ, KLHDC2, KLHL17, KLHL27, KLHL30, KNDC1, KRT17, LAMA2, LAMA5, LDLRAD4, LEO1, LGALS4, LIME1, LINS1, LIPA, LIPG, LIPT1, LMTK2, LNPEP, LRBA, LRCH3, LRRK1, LTBR, LUC7L, LY6E, LYPLAL1, MACF1, MAF1, MAFK, MALL, MANEAL, MAOA, MAPK13, MAPT, MARCKSL1, MARCO, MARK3, MAT2B, MATN2, MCEE, MED13, MED22, MEF2A, MEGF6, MEIS3, METRN, MGST1, MIER2, MIIP, MINDY4, MKLN1, MLC1, MLF1, MMP24OS, MON2, MPG, MPLKIP, MPP3, MRFAP1, MRPS16, MRPS26, MRPS6, MSL2, MSRB3, MTG2, MUTYH, MXRA8, MYL5, MYL6B, MYO1F, MYO9A, NACAD, NACC2, NARF, NBPF20, NCALD, NCBP1, NCKAP5, NCOA3, NCSTN, NDOR1, NDUFA12, NDUFB3, NFATC1, NFATC2, NIM1K, NKD2, NOX4, NOX5, NOXA1, NPDC1, NPIPA3, NPIPB13, NRIP3, NSMAF, NUDCD1, NUDT14, NUP54, OCIAD2, OPTN, P4HA1, P4HB, PABIR2, PACRG, PACRGL, PALM, PALM3, PAN3, PARD3, PAXBP1, PCCA, PCID2, PCM1, PCSK2, PDGFB, PEAK1, PEAK3, PER2, PGAM5, PGAP3, PGP, PHACTR4, PHKG1, PI4K2B, PID1, PIEZO2, PIP5K1C, PJA2, PKMYT1, PKNOX2, PLAGL1, PLD1, PLD3, PLEK2, PLEKHA7, PLEKHO2, PLPBP, PLPP2, PLPPR3, PLXDC1, PNPLA6, POLR1D, POM121, PPARGC1B, PPM1L, PPP2R3C, PPP2R5C, PPP6R2, PRDX6, PRIM2, PRKCSH, PRMT9, PRP4K, PRR13, PRXL2B, PSG2, PSMG4, PSPH, PSPN, PTAR1, PTDSS2, PTK6, PTPN11, PTPN23, PTPRE, PTPRK, PUM1, PURB, PUS7, PUSL1, PXDN, PYCARD, PYCR3, RAB11FIP1, RAB32, RAB3B, RAB3GAP2, RAB6B, RAD51B, RAD54B, RALGDS, RASSF2, RASSF7, RBFOX3, RBM15B, RBM25, RBP1, RBPMS, RBSN, RCBTB1, RDH16, REXO5, RGPD1, RGS12, RGS9BP, RHBDF1, RHBDL3, RHPN1, RIMS1, RIMS4, RIPK1, RITA1, RND2, ROBO2, RPH3AL, RPS19, RSPO1, RUBCN, RUNDC3B, S100A10, S100A13, S100P, SACM1L, SAMD11, SAMD5, SBDS, SBF1, SCAMP1, SCARB1, SCLY, SCNN1D, SCUBE2, SCX, SDF4, SDHAF3, SDK2, SECISBP2L, SELENOW, SHC2, SHPK, SIX1, SKA3, SLC12A9, SLC14A1, SLC25A30, SLC25A41, SLC26A11, SLC27A5, SLC29A4, SLC35D2, SLC49A3, SLC4A1AP, SLC5A3, SLC60A1, SLC6A4, SLC9A6, SLITRK4, SLK, SMARCAD1, SMARCC2, SMIM10L2B, SMOC2, SMTN, SMYD3, SNRPC, SNRPE, SNTG2, SNX29, SNX6, SOAT2, SORL1, SOS1, SP2, SP3, SPAST, SPATA2, SPATC1L, SPIRE2, SPON2, SPTAN1, SPTBN1, SRSF6, ST6GALNAC4, STARD3NL, STAT5B, STK16, STK32C, STMN1, STMN3, STOM, SULT1A1, SUMF2, SUMO3, SUN1, SUPT7L, SWAP70, SYNGR2, SYNPO2, SYS1, SYT5, TAF11L2, TAF12, TAF4, TAMM41, TANGO2, TAOK2, TASP1, TBC1D9, TECPR2, TENM3, TENT5B, TGFBR3, THRAP3, THSD1, TLCD3B, TMEM120B, TMEM121, TMEM175, TMEM184A, TMEM191C, TMEM219, TMEM37, TMEM39B, TMTC1, TNFRSF14, TNFSF18, TOLLIP, TOM1L1, TPCN2, TPD52L2, TPRG1, TRAF3, TRAK1, TRAP1, TRAPPC6B, TRIM47, TRIM52, TRIP10, TRIP11, TRIP12, TRIP13, TRMT10B, TRMT44, TRNAU1AP, TRPV1, TSKU, TSNARE1, TSPAN8, TSTD1, TTC34, TTC7B, TTC8, TTL, TUSC3, TXNRD1, UBE2R2, UBE2Z, UBE3A, UBE3C, UBE4B, UBP1, UBR1, UGP2, USF2, VAV2, VPS13B, VTI1A, WBP2NL, WDR43, WDR59, WDR97, WEE1, WFDC1, WNK4, WNT11, WTIP, XPC, XRCC5, YPEL4, ZBED3, ZBTB26, ZC2HC1A, ZEB1, ZEB2, ZFAND1, ZNF180, ZNF182, ZNF233, ZNF236, ZNF277, ZNF283, ZNF319, ZNF385D, ZNF444, ZNF488, ZNF536, ZNF599, ZNF609, ZNF624, ZNF630, ZNF701, ZNF713, ZNF770, ZNF853, ZP3, ZSCAN5A
